Paper: PMC10558351
Source: Rummagene, which extracts columns of genes from supplementary tables. Genes are given as human symbols even where the study used another organism, and not in the table's order.

Column: mmc1.docx-0-Cuproptosis
Caption: Multimedia component 1
Genes (17): ATP7A ATP7B CDKN2A DBT DLAT DLD FDX1 GCSH GLS LIAS LIPT1 LIPT2 MTF1 NFE2L2 NLRP3 PDHA1 SLC31A1
